Gene lists read by software from the paper's tables and supplementary files (Rummagene). Names were converted to human gene symbols, whatever the organism studied; row order is not kept.

Genes (30): ABHD10 ACSL1 AHNAK2 ALDH1L1 ALDH6A1 B2M BAG2 BDH1 CPVL EIF4A2 EPHX2 GFPT1 GNG12 GPR143 GSTM2 GSTM3 GSTP1 HEXB HLA-A HLA-C HLA-DRA HSPB1 LGALS3 MACROH2A2 NIBAN1 RPLP2 SERBP1 TAP1 TYMP WARS1
Column: cancers-13-03520.nxml--Gene_Name
Caption: using DE proteins with no missing data as predictors. Our final multivariate prediction model (**Table 3**)  Selected Proteins in the Final Prediction Model for UM MetastasisHLA-AFERMT3GBATPM4VDAC1ESYT2P4HA1ME2EIF4HDNM2CPNE1MYO10ACADVLHDLBPCSNK1A1COPAHSPA8NAPACUL1ARPC5LATP6V1ACORO1BNIBAN2GNA13C3LRRC47ITIH4TEX10RPL31SUCLG2NIBAN1GSTM2

Genes (32): ACADVL ARPC5L ATP6V1A C3 COPA CORO1B CPNE1 CSNK1A1 CUL1 DNM2 EIF4H ESYT2 FERMT3 GBA1 GNA13 GSTM2 HDLBP HLA-A HSPA8 ITIH4 LRRC47 ME2 MYO10 NAPA NIBAN1 NIBAN2 P4HA1 RPL31 SUCLG2 TEX10 TPM4 VDAC1
Column: cancers-13-03520.nxml--Gene_Nmae

Paper: PMC8307952
